Paper: PMC9708595 (part 6 of 25)
Source: Rummagene, which extracts columns of genes from supplementary tables. Genes are given as human symbols even where the study used another organism, and not in the table's order.

Column: 41380_2022_1621_MOESM2_ESM.xlsx-S1-gene_sets-OPC
Caption: All **1**  Supplementary tables
Genes (1469): DCUN1D2, NOS1, LHFPL3, GABRA3, KLHL27, GSTO2, UAP1L1, BRINP3, ILF2, ASTN2, B3GALT2, ARHGAP10, OXTR, SHROOM4, MTAP, ARFIP1, D2HGDH, IFITM10, RASSF2, HNMT, PRRX1, NEK7, PPP1R8, GALNT13, HAUS7, ZNF766, LRP1B, ECI1, CHRNA4, ZNF182, LBR, GPR12, ITGA8, TAFA2, FAM133A, ITGAV, MRPL15, DGKG, SAR1B, TSPAN15, GPATCH1, RNF185, SLC44A5, PTPRG, CAV2, HIP1, ZMPSTE24, IL17RB, UMPS, EMC1, MIER1, CLN8, GPSM1, AFG2A, GTF2IRD2B, SPATA6, LMF1, SHISA9, SSR1, PTGFRN, CALCRL, RCAN1, SEL1L, CHDH, HES6, CDKAL1, MAGEH1, ZNF480, ZDHHC2, CYB561D2, PORCN, CGGBP1, DSCAML1, TMEM131L, COPS3, COQ10A, DCC, ZDHHC22, ADARB2, CDH11, GOLM1, FERMT1, SAMTOR, MRPL19, BMPER, ATPAF1, VSTM2B, REEP3, COA1, ATP6AP1, BEGAIN, OSGEPL1, TMEM39A, NT5C, ASCC2, PMP2, NINJ1, DPY19L3, TIMM22, GID8, GALNT10, SELENOF, CADM1, EXOSC10, TMX2, SRI, HIBCH, DENND2A, LRRC59, MINDY1, APEX1, NRCAM, ZC3HC1, TRAPPC9, CEP97, NCAM1, CALR, CCDC28B, SELENOK, TOPORS, PCSK5, ELFN2, TMX1, SLC8A3, FGD1, CACNA1A, SEC24A, EDNRB, PIGZ, TNFSF13B, PDIA6, IDH1, EMC7, PDZD2, ASCL1, SGCE, CYP20A1, HNRNPA0, ZBTB8B, RTKN, DNAJB5, RELA, PIGP, GANAB, ALG6, IGSF9B, IPO8, TK2, COG4, ABHD10, GPR17, HELZ, SOX13, GRIA2, WSCD1, PHLDB1, CCND1, SOX11, SLAIN1, PRPF6, HSD17B12, PMPCB, BRINP1, EEIG1, ZBTB8A, OPCML, WNK3, SHISA4, TRIM14, CREM, STK17B, GPRC5B, GABBR1, TLE4, SMOC1, COL9A1, KLHDC2, VPS25, SUSD5, OS9, XRCC5, TRAF1, SLITRK2, TNFRSF21, SNX22, PGM3, KIZ, LDOC1, CSMD3, BCAN, CAAP1, SPG7, YTHDF1, SELENON, TNR, RAD1, ZNF585B, C5orf15, SLC35F1, SDCBP2, TIPARP, MXD1, PCDH7, TIGD7, SEZ6L, GPAT4, PPA2, MEMO1, MAGEF1, PTN, MIER3, NAALAD2, DDAH2, IFI44, IGSF21, POU3F3, PPP2R5A, SLC22A17, ARPP21, ITPK1, FXN, CMTM5, SCN3A, BAALC, TMEM250, NCAPH2, ZKSCAN8, EGLN3, GPR176, LRATD1, VPS45, ABCC8, ZNF22, AKAP19, NFYC, MAMLD1, ALKBH4, C11orf96, GADD45A, NCKAP5, NTN4, DNAJC24, RWDD4, FARSA, C18orf32, RGN, RAB9B, CCNC, FBXW2, CNPPD1, MATN2, OMG, PDE9A, ZNF329, COL9A3, AKR1C1, ASIC2, MVB12A, CDH18, UBL4A, XKR4, LTN1, COL9A2, ALG1, ATF7, PYGO1, MED14, COLGALT2, BCAT1, CERS4, AADAT, STRADB, SLC16A10, TDRD6, RCN2, POU6F2, SETD7, BLMH, NSG2, DCAF16, BCAS1, GSTA4, GNE, RAB9A, VMA22, LTBP1, ROBO1, PLCB4, PRKCA, TMED7, KLHL32, RPP25L, CNOT4, B4GALT7, CLDN10, BCAR1, ZNF317, SELENOT, GRAMD1C, SPRN, BACH1, FUNDC2, PSPH, MYT1, RARRES2, DUSP6, FCHSD2, SPTSSA, ZMAT3, KCNH2, TRIM26, AP5M1, SCG3, NSUN3, SIRT2, TESK1, USP43, COX20, POLR3B, MPZL1, ERLEC1, THBS2, TMEM115, NHSL1, GRID1, SMURF2, SLC33A1, P4HA1, SLC1A1, SEC23B, TMEM41A, WFDC1, CHL1, DESI2, RBFA, PDLIM5, SEPTIN10, HYI, DSCAM, APOD, ZHX2, PTBP2, SELENOS, MTERF4, GCDH, ALDH6A1, STRIP2, PLXNA3, CMC1, FKBP14, CST3, OLFM2, KANSL1L, MAST2, PDZRN4, EXT2, ZNF622, PGRMC1, BKGD, CRISPLD2, GFRA1, RTTN, ZNF608, SFPQ, PCCB, PCDH9, CHST11, EGFR, KCNIP1, GOLPH3, KIFC3, ADGRB1, SSPN, TUBB2B, RAB31, ZBTB33, TMED3, FIGN, UBA1, CUEDC1, SCAMP3, SP1, ACHE, SNX1, HDHD2, ST6GAL2, POC5, SMU1, ST3GAL5, EHD3, SFRP1, KHDRBS3, CD276, SP3, PRCD, NKX2-2, SYCP3, LYPD1, TMEM128, ATIC, TSEN15, MED19, PRTFDC1, DCX, WDR83, AKNA, SERPINE2, KDM2B, IP6K2, RCBTB1, RRM1, ZBTB10, ASCC3, HAUS5, LINS1, DBR1, ZNF660, TRIM24, B3GALNT1, ME1, KLF3, CACNA2D2, EXTL2, ABHD17A, NRXN1, ZFAND2A, GRIA4, CD82, GPNMB, ZNF790, KIF1C, SLC25A1, TMEM168, GLIPR1L2, NDUFAF2, RASSF4, SGK2, GJB1, FGF14, MTO1, KIF2A, MUL1, RNF170, ITGB8, CSMD2, PDIA3, RGMB, CD9, SAMD4A, ST3GAL6, JAM2, ZNF275, TGFA, TRIO, GCLC, ADO, TMEM223, ZNF154, GLRB, SPRY1, SDC3, FXYD6, SEPTIN8, SOX8, GORASP2, PLPP3, TCEAL9, ATP6V0E1, RASD1, SULF2, GPR37L1, ADAMTS9, NTM, SETD5, TMBIM6, MUTYH, FAXDC2, PPP2R3B, SYCP2L, BCL6, ZNF711, SOX6, ZBED3, CNP, UQCRFS1, MMD2, PCDHB4, IL17RC, GNPTAB, ZNF607, SORCS1, LRRC58, ALDOC, PTPRZ1, RBM4B, AFAP1L2, RIT2, TSPAN7, EFNA2, AZGP1, RXRA, EIF2D, SFXN4, ERO1B, C1GALT1, SLITRK5, ZNF469, MEGF11, RRBP1, P4HB, AMMECR1L, TMT1A, ADCY8, TRA2A, LAMTOR3, IQCK, LRRC8D, RORA, COBL, RAB30, SLITRK1, RCOR2, DPY19L2, MKRN3, C1orf21, CHD7, PCDH20, LPCAT3, RIN2, MIIP, PPARA, GNG3, B4GALT2, POFUT4, PREP, TMEM131, SEL1L3, SPAG9, LPP, MRPL46, NUDT9, RCN1, AASS, TNS3, PIGK, CRIP3, PDE7B, MCEE, USP38, FYN, WSB1, DUSP12, FBXO30, CLPTM1, RHOC, DGCR2, LRRC47, ZSWIM6, CYP2R1, PID1, ITM2C, STXBP4, KCNIP3, GPR75-ASB3, FAM120C, FPGT, MIDN, LRPAP1, DENND5A, RAD51D, COA4, ERBB3, RFX7, RBM18, PCDH17, CHADL, ZNF429, MARCKSL1, EEF2K, BCR, SGCD, ITGA2B, NKAIN4, ARL4A, FEM1C, MSRB2, COIL, MANF, VWA1, ZNF43, ADAM33, INF2, ZNF550, DTD2, ANKRD34A, MYOM1, ATP1B2, LHFPL2, GSDME, NRXN2, HECW1, ZMIZ1, PHACTR3, SPRED1, ZEB1, NLGN3, GLTP, POMGNT2, FAM110B, EID2, ZNF844, KIF13A, ERI2, METTL2A, TOR3A, COMMD1, ZNF841, CANX, CUEDC2, TNK2, RHOG, DDOST, MTSS1, TNKS, LRRK2, SFT2D1, ATP10B, DCTN2, TMCO1, PPIB, MED17, ATP2B4, POLI, DLL1, RIOK2, GCN1, SHF, FSIP2, LRP1, SLC35B2, VARS1, LRRN2, PACC1, ATG3, CSNK1E, RBBP7, KLHL4, PKD2, SCN1A, HMCES, FAM184B, TMEM229B, LUZP2, HDAC4, PDXDC1, DHX40, DEGS1, SCD5, SAMHD1, KIF19, ARAF, RGCC, CDH13, ZNF362, CMYA5, STT3A, PTPN12, PHYHIPL, FAM161B, FBXO25, SRP72, ZNF583, YIF1A, TOR1B, TMEM209, ATP6AP2, SRP54, TAF5L, LRP4, SOX4, TMEM132C, FKBP10, ARMH4, CUL2, INHBA, PARD3, NOTCH1, GSTT1, FAM174C, ADORA1, KLHDC9, DHX32, TRAM1L1, SMARCD1, TOX, SEMA5A, SPOCK1, CREB5, ZNF717, PPT2, KPNA5, GSTM3, CCNB1IP1, NIT1, ABCA3, ANTKMT, C5orf22, VIPAS39, KLF12, ABHD2, VDAC2, DOCK1, PDGFRA, DTNBP1, WDR45, SPPL3, H6PD, GRIK3, ZNF280D, GSAP, ZNF500, ZNF696, MAD2L2, TMEM147, METTL25, MANEA, MGLL, SGK1, RNF139, HTRA1, ADRA1A, ALYREF, SEMA5B, FAIM, NOVA1, ARRDC4, GATM, ARL5B, ATL3, EFS, XTBD1, MPV17L, POGLUT1, SDE2, XYLB, MTSS2, CDC7, PDIK1L, MYO16, GRID2, MYO10, NECTIN3, GPM6B, GLCCI1, PCCA, USP24, RHBDL3, VEGFB, CUL4B, SCARB2, DBI, CADM4, BAMBI, CHCHD3, BBS10, C11orf52, PLOD2, TMEM9, SLC50A1, RASGEF1B, AMZ1, GLIPR2, SCUBE2, RBM22, CARD19, LETM1, FA2H, TET1, CLSTN1, LIMA1, CTSF, FOXRED2, TMEM161B, ALDH1L2, STAMBP, RNF5, MBD6, EIF2B3, CYRIB, CSNK1A1, AMOTL2, TMEM8B, BBS2, CLIP4, TAF2, NXPH1, RNF13, SGMS1, SRSF6, KCNA1, HSPA13, DSEL, GALNT12, KAZN, NLGN1, LRRTM3, EMC10, DGAT1, SLC30A6, LRP6, MMP16, NPC1, ERV3-1, ZNF268, PIGF, EPS8, SLC16A2, DECR2, MAGED1, MTERF1, PSAT1, GPR155, ZNF780A, BTG3, ANKRD28, TENM1, MRPL42, HIP1R, ZNF484, STAT1, PLAT, FRG1, NAXE, TREX1, NOC4L, LRRN3, SENP1, ISOC2, SRSF1, USP27X, SARS2, G6PC3, SPRED2, GRWD1, PTRH1, ATCAY, PCMTD2, OLIG2, ALCAM, B3GALT6, SLC25A11, CHST10, ATRAID, PPFIBP2, DERL2, DLGAP4, TMCC1, CNTN4, HSD17B10, ATAD2B, STRN, DCAF10, RAB5A, KLF15, ANGEL1, CPNE2, HDDC2, ZNF415, UGDH, PLEKHA2, CDK2AP2, UTP11, CTPS2, STK17A, SMAD2, PXDN, TRAM1, ASIC1, ADGRL3, SLC39A7, CENPV, RINL, SCN9A, C3orf70, ZNF383, LRRC4C, CKAP4, RBM42, SLC6A1, SHISA7, XRCC1, MEST, DDX11, LPL, SORCS3, ZCCHC14, SLC25A27, TIMP3, HS3ST1, FOXN2, FHIT, IVD, CDH2, ZNF462, CD81, PALLD, NAV1, CNTNAP5, MANEAL, CTSO, ZNF724, ZNF738, COL27A1, FRMD4B, POU3F2, PLEKHH2, CYP2J2, PTDSS1, ARHGEF40, TMCC3, TAF8, RAB3IP, NINL, HSDL1, TTLL1, HIBADH, CBX4, MAP4K5, TACC2, GPRC5C, SUCO, SPRY4, GPR137C, GRIK1, ARL17B, H2AX, NFIB, RGS17, CERS2, CDC42SE1, TXNL4B, UST, PHACTR4, EPN2, TM7SF2, BMP1, ZNF704, ZFHX4, MTCH2, ADGRA1, FADS2, ITPA, COMMD10, TSPAN3, PPP2R3C, VANGL2, CDH10, RRAGB, SEC24B, LRRC75B, NT5M, PLLP, C5, C1orf167, SOX5, NEO1, FCGRT, NTNG1, MRPL16, DDX31, FMNL3, SNX21, ST7L, MRGBP, ATRNL1, CTTNBP2, CHPF, MFF, COMT, PREX1, SLC6A11, PGM1, ITM2B, CXCL12, RDH11, KBTBD7, EDIL3, SAAL1, SNTG1, IKZF2, GOLIM4, VARS2, CPEB4, MRPS18A, EXOC2, PPT1, ZNF44, SGPP1, MTARC2, ERLIN1, DHRS7, TXNIP, PIP4P2, SNAP23, POLR3E, ZBED8, DENND10, ZNF518A, VEZF1, PIGM, ZNF830, CDH19, TMEM179, DAB1, NLGN2, NR6A1, ETV1, CBLB, ATP6V1G1, GRM7, GYG1, SEC61A1, DIS3L, TRIM69, TCAIM, WDR81, BRINP2, POLR3A, MCPH1, FKBP9, ARCN1, AGAP1, SEC61A2, TMEM59, GRIK4, PHLDA1, CCDC152, CYP27A1, RNFT2, KCND2, PCYOX1, SLC12A9, N4BP2, GNA12, CTDNEP1, EVI5L, TMEM87A, MYH15, RADX, GSPT2, SHC2, RAD54B, BGN, MBTPS2, SLC49A4, IRS1, KLHL20, PTPRD, KRCC1, TRIM45, ZDHHC14, CTSD, ACSL3, ZFP69B, TMEM266, PYGL, LIX1L, DCTN5, CLN5, CSPG5, PXMP4, NCSTN, ALDH9A1, METRN, OBSL1, APBB2, MINPP1, PDCD2, METTL23, RALGDS, RNF167, ZNF48, CLCN3, OPHN1, MARCHF9, CRTAC1, ZNF488, NUP210, RAB10, DENND4C, TAOK3, SMAD3, CASK, SLC39A6, COL11A1, CREB3L2, RSPRY1, CXADR, ACAD10, VEGFA, PINX1, FBXO27, MACROH2A2, MTCL2, PDGFC, SLC12A6, SEMA6A, SLC43A1, CRYGS, RETREG3, RAMP1, CXXC4, TM7SF3, CNKSR3, PLD5, ATP13A4, FANCA, SOX2, SEMA3E, REV3L, VBP1, P2RX7, UBE2L6, HIF3A, TMEM200C, TMEM129, ACAP3, NME9, ZDHHC21, CBLL1, TUNAR, OLIG1, C10orf90, LINGO1, TADA1, KAT2B, GPSM2, PER3, SAMD1, QKI, C6orf120, GRM5, EPHB1, KLHL23, EXOSC8, HYLS1, THSD7A, ASTN1, ZNF577, ARID2, TFCP2, CSPG4, PDE4B, SSR2, APCDD1, IMPACT, PEMT, ZC3H7A, CDHR1, NUP188, DAG1, FAM135A, PLPPR1, NLGN4Y, RDX, EMID1, CAPN2, BEST1, SNX8, TIMM29, HFM1, NR2C2, C3orf38, CA10, RAB4A, SOX12, ZNF614, TMEM132D, GART, PLCE1, USPL1, ZNF883, DHCR7, QPRT, SLC15A4, MKLN1, DAPK2, PRCP, KCNF1, BMP7, MTX2, MPPED2, CDO1, CDC14B, SLC31A1, GATAD1, CHRDL1, KCNH8, PGM2, LDHB, HEY1, MIEF2, HAP1, FIP1L1, ILDR2, POP7, SEC13, C1orf56, UBXN7, ELOVL5, COMMD5, NDUFAF4, CBFB, RPAP1, IDH2, SPOPL, HPS4, MEIS1, DPP6, MARCKS, NUP43, USP54, NAPEPLD, KCNJ10, MT3, COL6A1, GNG7, SLC35D1, DOCK10, SYT11, TBC1D8B, RAI14, RBMXL1, AP3M1, BBX, PSEN1, TMEM201, PTCH1, SLITRK3, ERG28, TSC22D4, ZNF254, ZNF358, GRK6, XYLT1, DDR1, USP30, GSTM4, PLGRKT, LYRM4, MAML2, TPCN2, NOTCH2, VCF2, TEPSIN, LTBP3, NOL11, RFTN2, ZNF639, ZNF181, MLEC, PTGR3, GCSH, SLC44A2, KCNQ2, EZH2, DIABLO, NOLC1, CDH20, WIPF1, LRCH3, AFG2B, ETFBKMT, NPAS3, SOX10, TOP1, PPP1R9A, IFIT1, LAMA4, COL16A1, PIEZO1, KCNMB2, MMS22L, PRIMPOL, SPAST, RMI1, ZFP37, SLC60A2, TMTC4, SENP7, ZFP62, ST8SIA5, ABCG1, TMUB1, ADGRG1, SHC4, CADM2, STMN4, TRAPPC6A, WNT5A, TRIB2, TMEM63C, NIFK, AASDH, TRMT5, USP10, ACER3, PRICKLE1, BANP, DNER, KANK1, DUSP26, KDELR1, THNSL2, MCAM, CDADC1, CPNE5, CCDC90B, HERC6, ZBTB26, PDE6D, AMFR, MRPS35, TIA1, B3GAT2, ZNF135, PCDH11Y, DNAJB11, TMEM86B, C1QL1, UCK1, PKNOX2, CSTF2T, PLPPR5, FGFR1, ABHD6, SLC66A3, SH3D19, TAB1, TRAK1, DPF3, ARHGAP33, TRUB1, IL1RAP, ABCD3, RNF121, ZNF827, OGFOD3, PEAK1, LRFN3, KDELR2, POLM, GCNA, ACBD6, TCF12, MAP1LC3B, HEPACAM, ANKIB1, FBXO22, ZNF561, TCEA3, TMEM108, PCDH10, PTPRU, WNT3, RAI1, TRIM8, ABCG4, TANGO6, GABPA, FARP2, BCS1L, SH3RF1, INTS7, ZCCHC24, LGALS3BP, PHLPP1, IGDCC3, DIPK1A, POFUT1, CAPN7, ATP2C2, TMEM106B, GPM6A, NPRL3, BRPF3, THBS4, CASKIN2, TMEM267, PPP3CC, PHC3, IFNAR2, SCAMP4, CHD1L, EPB41L4A, SHC3, LRRTM4, POLR3C, YBEY, MAP3K1, DIO2, NLGN4X, ATE1, RIC3, ETV5, FAM181B, ZNF736, PRRC1, PCDH15, KCNK10, PTPRE, SPPL2A, DNM3, TOX3, ENHO, SLC39A9, DHRS12, INTS12, BTBD8, TMEM169, CCDC50, C1QL2, ASIC4, ZNF281, RXYLT1, KLHL7, MLYCD, LRRTM2, SERINC5, NRG2, SCNM1, SLC36A1, SPPL2B, PHYH, GTF2IRD1, AFAP1, C2orf68, ERGIC1, TMEM263, FABP7, TPST1, CNTN1, KCNK12, QRSL1, PCBP4, NUP42, IMP4, GPR137B, FNDC3A, PCSK6, WDR11, HLA-A, PCSK1N, SND1, PEPD, TIMM23, DNAJC15, LRRN1, TMEM121, DTX1, VCAN, MDGA2, GAL3ST1, RHOU, TNS2, UGT8, SCRG1, BEND7, TRAF4

Column: 41380_2022_1621_MOESM2_ESM.xlsx-S1-gene_sets-MG
Caption: All **1**  Supplementary tables
Genes (1469): COG4, PARG, RAB2B, ARHGAP4, PKD2, ADAT2, STK40, TMEM126A, AIMP1, ITPR2, ZNF394, RFC3, FMNL3, SNAP23, RIN2, HELZ, SAMD9L, PARP14, PHYKPL, SMAD5, NSD1, PDE1B, RBPJ, KRABD3, TFDP1, NFATC3, GDAP2, ZNF117, ZNF614, SRP54, WHAMM, AASDH, SNX2, NRBF2, CPQ, ZNF761, DPYD, MARCHF9, MCM7, MORC2, MORN2, CEBPA, TMEM161A, RHBDL2, PIK3IP1, PIBF1, CTBP2, RGS2, ADIPOR1, CSF2RA, SPNS1, IER3, GALNT4, ZNF341, HTRA2, CNTLN, ZNF107, BHLHE41, MED12L, HERPUD1, PDE3B, ITPA, ST6GALNAC4, ARHGAP17, ALPK1, SEMA4C, MARF1, TBC1D22A, DKC1, PIEZO1, UCK1, FAM228B, SAMHD1, ZFP36, ZSCAN30, WDR77, LCOR, NCBP2, AARSD1, TNFAIP2, MORN1, LITAF, DERL1, CEBPB, PRKCD, GANC, RNF217, USP12, MIS18BP1, SYNGR2, ADGRG1, PI4K2B, RPS6KA3, FMN1, MPDU1, AP4E1, KRI1, PICALM, TRMT6, NUDT3, PHF11, MYO19, DNASE2, RHOQ, ZBTB46, PTP4A1, TINF2, ATF7IP2, PPP1R15B, NUP62, IER5, RPLP2, SLC25A37, COX19, SKI, SLC35E3, SIPA1L2, RNF141, UFD1, SHTN1, HDAC9, HP1BP3, C3, HMGA1, TRMT13, ZNF573, NOP53, ZBTB6, TEP1, TPCN2, TGOLN2, IL10RB, MED11, DYRK4, ITGAX, SPATC1L, ZNF618, GSAP, TRAPPC10, PPTC7, SWAP70, SKIL, MANBA, TRIM22, MKRN2, FRMD4A, ARID3A, POLR1C, BRD7, ANKRD44, A2M, CRNKL1, TRIP6, RASSF1, RABGGTB, DPH6, CYFIP1, PRKD3, HSPBAP1, ARHGEF6, CTU2, APH1B, EEIG2, SURF1, CFAP97, MAPRE1, AGO2, CD74, ZBTB1, ZNF846, MERTK, FUS, THOC3, IRF2, IL17RA, GRK2, YBX3, LYPLAL1, ZDHHC6, ATP10D, LHFPL2, FAM216A, LRRC1, ANXA4, TMEM234, PDE9A, SYNDIG1, GBE1, STX4, TMCC3, NSMCE4A, LIPA, NSRP1, RPL17, USPL1, JAK2, HELQ, ZNF317, REST, ZSWIM6, RAP2A, RIOK1, ZFP62, OSBPL11, MR1, SLC7A6, BICRA, DNMT3A, APAF1, ZNF439, SPP1, CREBL2, JAK3, RAPGEF1, NOM1, HSP90AA1, C1orf56, RUNX2, SLC15A2, AKR1A1, HPS5, IFNGR1, DDI2, CXXC1, APMAP, C20orf96, POLK, DENND4B, NBPF15, MX1, ROBO3, RUNDC1, SSH2, GTF2B, ZNF879, ESF1, HOMER3, LIMS1, ARHGEF10L, TMX1, FGD2, STAB1, HEBP2, EMD, ENTPD4, UTP3, TEFM, NOL8, PBLD, RIC1, ZNF43, LACTB, RNF2, ZC3HAV1, IRF9, KAT7, NAA38, BRIX1, ZBTB49, EXOC8, CD55, KANSL1, DUSP1, CIAO2A, PLXDC2, BMP1, NAA40, ATAD5, ZNF622, NCBP3, ZFP36L1, ADAP2, USP15, DIP2A, ITSN2, CTDSPL2, MIA2, H2AC6, NPIPB15, TRA2B, CHD1L, C1orf54, MAP7D3, DHTKD1, RBMS1, SLC4A7, PFKFB3, RFX5, BIN1, ZFP14, KMT2D, MGAT1, RNF111, PRR13, DOCK8, ERCC5, NUP93, TAF8, PPP1R15A, SNX30, CHCHD7, SELENOH, RASSF8, GRAMD1A, WNT5A, FCF1, TNFRSF1A, BUD23, ADAM28, CD164, TGFBR2, MAP2K3, SHMT1, CDYL, LAMTOR1, CFLAR, MS4A7, TRIM56, TBC1D12, COMMD10, RGS1, IFIT5, TTF2, ALG13, SGK1, NPL, ZBTB40, ARRDC2, SBF2, KCNK6, WBP2NL, GLIPR1, POLA1, NEB, SMC5, RCC2, SLC25A45, MTHFD1, SHCBP1, HCLS1, SMAD7, PLK1, TRMT1, NINJ1, CTNND1, NUB1, CCDC59, TMEM150A, CNDP2, RAP2C, RAP1A, IPCEF1, C5, CEP170, G3BP1, KCTD12, RFWD3, ZNF841, CTSB, SDCCAG8, ITCH, ELL2, ST3GAL3, MED13L, STX7, SWSAP1, RRBP1, CORO7, ARSD, UBE2F, CKLF, SENP1, CAPN1, RPSA2, ATP11B, HM13, PABPC1, TSNAX, DEPDC5, HLA-F, TAPBP, GAK, ATP7A, PPP1R21, USF2, CTSC, MAP2K7, FUCA2, MCM9, SP110, ANKRA2, SLFN5, SH3KBP1, AP3B1, DNMT1, TMEM243, RYR1, TDRD7, LSG1, TNFSF12, CCDC18, SETDB2, ZNF30, MXD1, RAP1B, TXNDC17, RNF214, ABCC10, RPS9, UTP20, MOB3A, ACTR3, RBM23, ATG16L2, CCDC88B, USP4, ZUP1, REL, ZNF202, CNTRL, NIPA2, GCA, MUS81, SWT1, LGMN, CIZ1, ATF6, PDK1, TNIP1, MSL3, PIAS1, TMEM101, CREB3L2, KIN, ZNF621, MOSPD2, LDHA, AFF1, HEXA, NABP1, ADAM9, RBMXL1, GGCT, B4GALT4, DIP2B, LPCAT2, KMT5A, NKAPL, METTL21A, ZNF263, NCKAP5L, FOXJ2, FOXN3, C1QB, SOCS6, ZNF700, TLN2, GSN, C9orf72, NOA1, ARPC2, POU2F2, RBM12, MED7, TIAL1, ENTPD1, NCK1, KLF16, ZNF331, TRAFD1, PPCS, MLXIP, DCLRE1C, PRR5, MTAP, KNSTRN, FTL, FOXP2, KCTD7, DEPTOR, ACCS, ZBED4, APOL6, PRDM4, STX8, GNL2, WDR43, LRCH1, RPL22L1, PLAG1, GXYLT1, TOR1AIP1, SLC60A2, ATXN7L3, GGA2, AKNA, KNTC1, MAF, NUMB, TMED5, RPL21, TAB2, VPS13B, ATM, OSTF1, INO80E, EVI2A, SLC38A10, LRRK2, COMMD3, NBEAL2, UBASH3B, BORCS5, IFNGR2, CCNH, RINL, BAG1, MCM8, PPM1F, STK3, INAFM2, ZFYVE19, CECR2, MARCHF1, SPTY2D1, HNRNPH3, WDR81, HPS1, RMDN1, PATL1, BTBD7, PPT1, CAP1, CSK, SLC1A3, BTN2A1, STK38L, GMNN, ZRSR2, DCBLD1, ALG2, PPRC1, MCF2L, RAPGEF2, TMEM127, VRK2, XPNPEP1, METTL23, SLC15A4, ATAD3C, LPAR2, RABEP2, TBC1D10A, SLC25A32, DYM, PLEKHO1, SH3BP2, MVP, KLHL9, PRIMPOL, FAM111A, GSE1, ADAM10, SH2D3C, PUM3, TFG, TNFRSF14, PNRC1, TMC6, DOCK11, MRE11, ACSL1, METTL17, DHRS3, VASP, DNAAF2, SKP2, STAM, MMGT1, PADI2, FRMD4B, WIPF1, SIL1, ZNF350, SPTLC2, SFMBT2, TSPAN14, PKN2, PWP2, METTL4, SLC8B1, IL18, BMP2K, FCGRT, WNT2B, MTIF2, MRPL58, MCOLN1, WDR48, MVB12A, ZNF93, EXOC6, NR2C2, SGO2, CEP89, POLM, PAFAH2, ERAP2, SLTM, RNF4, ATG4A, ARHGEF1, RARS2, ADPGK, GALNT10, HAUS3, BCL2, PLXND1, MDC1, TFPT, TRPT1, RFT1, KDM7A, TYW1, KLHL5, MYO1F, COLGALT1, ADAT1, MICAL1, DCTD, MSL2, SP100, CCDC112, RNF168, CCDC125, CLHC1, ZFC3H1, SRFBP1, GPATCH2L, RNF19B, ASAH1, TP53I13, SLC12A6, MRPL3, ATG4C, NOAZFP, THUMPD2, ANKRD13A, MCU, TLR4, DHRS7, RAB35, PAPOLG, LDLRAD4, BMAL1, TRAF1, SOAT1, PHF6, NUDT14, RAPH1, TBC1D4, SH3TC2, SH2B3, MAP3K1, ZNFX1, IFI44L, LRRFIP1, IFI16, GALNT6, HLA-DRB1, RASGRP3, XBP1, ZNF561, ARHGEF37, BOD1L1, WASHC4, TNFSF13B, ACOT9, ZNF615, HYI, SCAND1, GOLGA4, LTA4H, BCKDHB, IL6R, DAGLB, CTPS2, RAB33B, RNF166, AP3M1, THEMIS2, MAN2B1, PLCB2, SPATA20, TRIP4, ASL, KLHL8, PALD1, PLIN3, JRKL, KBTBD2, ITPRIPL2, SNCA, H1-0, MARCHF2, CREB1, TYSND1, TRNT1, C11orf24, FNBP4, TOPBP1, FYB1, RASSF2, EPB41, SOCS4, PHF13, GAA, PHAF1, LTBR, GNA13, TCP11L1, ENGASE, HSPA1A, PRIM1, C1RL, NSMCE2, ARHGAP12, NUDT6, YIPF1, SLC2A3, DENND4A, NUP42, ABHD3, P4HA1, MAX, MT-ATP8, LYST, SLA, MTRF1, BBS9, TAB3, STAT6, HNRNPD, BST2, EIF2B3, SESN1, KCNMB3, SMC4, DOCK4, CSTF2T, SPPL2A, SCAF8, ST3GAL1, SNRNP40, MPPE1, PELI1, MMS22L, DOCK10, IRAK4, CYBC1, BAZ1A, ORMDL1, CEP152, ZNF562, GPX1, MYORG, SMURF2, DCAF1, GDI2, CHAMP1, MYNN, CHST11, HPS3, PYGL, CDC42SE1, SPRED1, MIOS, ABCB7, APBB3, P2RX4, POLB, NBPF11, TOR2A, CLK3, UFM1, EIF2B2, CHN2, CKAP2, ZNF711, MSANTD2, PLXNB2, TUT7, POLE3, CRTAP, MALT1, HIF1A, ICOSLG, ISYNA1, ACOT13, MEIS1, ARPC3, FGD4, PRPF4, HMGN3, PDCD4, ZNF66, IKBKB, ZBTB26, IDUA, RNF38, P2RX7, NEIL2, ZNF207, NUFIP2, RNF216, RNF44, MAML2, SNX13, DDX21, HEATR3, ZNF764, POLR2J3, SF3A3, EPB41L2, COTL1, CREG1, PHF8, FAM149A, POC1B, ZNF609, LIG1, GEMIN7, KIF20B, EMB, TXNDC9, ARMH3, WIPI1, MKNK1, DENND11, MDM4, SCAF11, APPL2, CHMP4A, OSGEPL1, PIGH, XPO6, ELMO1, PLD1, ZNF100, WDFY2, G2E3, OTUD6B, CHI3L1, TRIM38, GHDC, PMM2, CXorf38, AMPD3, CHD7, MAML1, INTS13, ARHGAP6, SFXN2, PREX1, VASH1, C2orf68, GPCPD1, MOB1A, USP8, NCOA3, RNPEP, DCP2, FCHO1, C1orf162, DENND4C, PAN2, MACROH2A1, LRRK1, PABPC1L, FDX1, SLC38A9, DSN1, GSTZ1, RSRC2, IQCB1, NOSIP, GTPBP6, RNF149, LIPT1, SERPINF1, MTHFR, CHD1, CBFB, SLC25A51, TRAPPC14, ZNF738, NSA2, PPM1E, ROCK1, SLC11A1, SLC9A8, PLEKHA2, ERMAP, VSIR, METTL5, PSMD6, ARPC4, RHBDF2, SEMA4D, GRB2, PHF20, ATP11A, EML4, USP3, NAA20, ANKRD49, KRIT1, MED22, CYP2R1, TXLNA, DRAM2, CRLF3, IL13RA1, UEVLD, TMC7, DNHD1, ATP11C, SULT1A2, MCL1, TNFRSF10B, MARCHF8, MAP3K3, RPL7, CENPE, SDCBP, ATF5, CD2AP, LAP3, TIAM1, P2RX2, HSD17B11, CTSS, IDH1, PPIG, STAMBPL1, ZFTA, PAN3, PANK2, RCSD1, KRCC1, SMG9, SLC66A3, ACAD10, ZC3H7A, PIK3CD, TRABD, HNRNPH1, PRP4K, MAD2L2, PHF3, USF1, GK, EMG1, IFNAR1, S100PBP, MGAT4A, ATP8B4, ZNF33A, MPI, AKAP10, MAP3K8, SNX6, ARL5A, CGN, MFSD12, SKAP2, ACADS, ST3GAL6, RECK, NFKBID, OGFRL1, DIAPH2, S1PR5, ASCC3, PDK4, CYRIB, HSPA1B, PLK3, ARL6IP6, POLR1G, PAG1, RAPGEF6, CPM, PARP8, MRPS31, ARF4, STK17A, SRGAP2, NECAP2, USP24, ATF7IP, MTMR14, TUBD1, SMYD4, BUB3, SERTAD2, CNPY3, DYRK2, MDM2, GPNMB, ZNF592, DAB2, UPF2, GRID2, FAM229A, DNAJC13, P3H2, PREP, SIRT1, PPP4R3B, PATZ1, TAF3, DOK4, ZNF69, WIPI2, PSME1, MTHFD1L, CHST15, CMTM6, FAM91A1, SFT2D2, HSPB1, ACBD6, ATL3, GALNT2, KCNJ2, GM2A, GEMIN6, LARP7, APOE, ZNF266, PRPF38B, SNX29, NGDN, R3HCC1L, RGS16, SIRAL2, MRPS28, USP37, ZNF813, RRM2B, GGA3, STK4, SLC37A4, FECH, AEBP2, ZNF260, ATAD2B, NAGK, GNB4, MLX, RSL1D1, ARPC5, BLTP3A, SNW1, TGDS, FMNL1, INTS4, MAP1S, BET1L, GRN, PLCL2, FPGT, HSCB, USP35, ANOS1, UBQLN2, SUPT20H, LRRCC1, SLC38A2, ZC3H3, PSMC4, BROX, DUSP22, PTPRC, USP9X, FCHSD2, SPNS2, FANCI, SBNO2, KDM1B, FASTKD2, DELE1, ADCY7, RAB11FIP1, ZSWIM9, PLSCR1, USO1, GLRX, KRABD4, RASSF4, POC5, TRIM27, SNRNP48, RESF1, SIN3A, CTDSP1, DNAJC17, SPG11, TLE3, RHOG, PARP4, NT5C, B3GNT5, INPPL1, PHC2, CUTC, RPL3, SALL1, FKBP15, GAB2, NCK2, HACD4, ZMAT3, PABPC4, CFAP119, MFSD8, TMSB4X, EPS8, SERPINB1, PGS1, KLF6, ARID3B, RAP2B, LIMK1, YARS2, CRTC2, CARD8, RECQL, NIPBL, C6orf62, ARSG, UTRN, NAV3, U2AF1L4, PSMG3, WASF2, IRF3, SLCO2B1, TXNIP, SLC2A5, DHX9, SCO1, RNASET2, GOLPH3L, IFT25, STAG1, BID, LCORL, TM6SF1, CTBS, PTBP3, SERPINB9, KDM3A, TTC13, TMEM109, SCARF1, CEBPD, RAB12, IRAK1, XAF1, U2AF2, PIAS3, IFI44, UVRAG, SPATA13, ARRB2, ZNG1B, SLC25A13, RCBTB2, NRF1, PPT2, CCND1, NKAPD1, PTPN18, PHF12, CYB5R4, BACH1, ZNF780A, TM2D2, TNRC18, ZNF484, H1-2, RASGEF1B, USP53, MYO9B, ADSL, HSD17B1, SPATA6, ITGB1, RASSF5, CSF1R, FCHO2, ST6GAL1, ZMYM1, ZNF124, AKAP13, PBRM1, SUSD1, C5AR1, H1-4, SORL1, ZNF431, SMAP2, BRPF1, CLN8, SAT1, HLA-E, DHX8, SPACA6, RNASE1, TBC1D2B, TLN1, SSH1, ZNF512, KMT5C, PCGF3, POFUT1, OSBPL3, SETX, GORAB, RNF114, NAGLU, CBL, IL17RC, GSTM4, SAP30, IGSF10, UGCG, SCAF4, CDV3, NIPSNAP3B, ERICH1, WDFY1, IFRD1, MAP4K4, COX18, MEF2A, FFAR4, LRRC8C, PIH1D1, L3HYPDH, RTTN, TXNDC11, AP1B1, SGPL1, SEPTIN6, TRPM2, CHPF2, SRGAP1, FKBP11, MSRB2, LTV1, YTHDC1, MLXIPL, SNRPA, RB1, INSIG2, CMTR2, PDIK1L, NEMF, THADA, AKAP17A, MBD4, SLC11A2, HLA-B, PPFIBP2, PCED1A, MAPK14, CBR4, PIKFYVE, MIIP, BAX, LPIN2, PLD2, GPRIN3, MAFB, TMA16, EHBP1L1, CD83, AUP1, HNRNPR, CYBA, RFC2, ETV5, RPS6KA4, IVNS1ABP, ARHGAP27, SUV39H2, PALB2, USP32, DLST, DENND3, VMP1, PCBD2, STK10, DCAF15, ARPC1B, EIF2A, PTPRE, PDSS1, VPS37A, KDM2A, ZFHX3, NANOS3, CTTNBP2NL, RAD51D, PRDM15, PAK2, PGM2, ERP29, ARAP1, OTULIN, ZFP36L2, AGO4, PITPNM1, GPATCH11, UBE2V1, TBC1D5, ERCC6, CHFR, AQR, ZNF701, TP53TG5, ABHD11, MTERF3, TSC22D3, APBB1IP, ANAPC15, BICD2, RBAK, CEP135, MFSD1, PARP10, STAT3, ARHGAP22, LNPEP, RNF213, ERCC8, IL6ST, NHLRC2, GIN1, PLA2G15, TNS3, DNM2, SPINT2, SCAMP2, NSL1, UFL1, TBC1D30, LRRC37A2, SCLT1, PARP9, CEP76, CABLES1, TBC1D8, TBC1D9, SLC46A3, LASP1, TET2, TRNAU1AP, RNASEH1, NADSYN1, ZNF136, ZNF407, HELLS, TRIT1, MFSD11, ATP5F1C, NECTIN2, AFTPH, MSH6, TSPAN15, EIF6, METTL8, ATP6V0A2, HEATR5B, CXCL12, KCMF1, NPC2, DNASE1L1, RPL3L, ARHGEF40, ERAP1, CEP63, TSPO, STK17B, SLC12A9, DSE, SUSD6, CYREN, TMT1A, CDKAL1, MEF2C, RSRC1, TYMP, ZCCHC8, RIOK3, ZNF660, CPSF2, USF3, ETV6, ZDHHC3, FKBP5, MBTD1, MYO15B, B2M, SNX18, UBALD2, GLDN, MYO1C, PIN4, BTG2, IRAG2, RIPK2, DHX16, ZNF85, EFCAB14, GLRX2, MTMR10, RNGTT, DNPEP, CORO1A, JMJD6, OGG1, PILRA, NAA50, TRAPPC9, TTC7A, METTL13, CSF3R, ZNG1E, MBNL1, POLR3D, GLB1, TRIM4, FNTA, ZNF726, ELF1, FAABTP, DDX20, FAM133B, BCAT1, LPAR6, USP6NL, SRGN, STAM2, AFG2B, KRAS, STK35, UBE2E2, DDIT4, TM9SF4, CLCN5, HCAR1, ZNF652, TMOD3, ZNF141, HAUS1
